Paper: PMC11427148
Source: Rummagene, which extracts columns of genes from supplementary tables. Genes are given as human symbols even where the study used another organism, and not in the table's order.

Column: v1.xml-TABLE_1-TARGET
Genes (6): CD4, CD8A, ITGAE, ITGAM, ITGAX, PTPRC

Column: v1.xml-TABLE_2-TARGET
Genes (5): CD4, CD69, CD8A, IFNAR1, PTPRC
